Paper: PMC7672319 (part 2 of 7)
Source: Rummagene, which extracts columns of genes from supplementary tables. Genes are given as human symbols even where the study used another organism, and not in the table's order.

Column: mmc4.xlsx-ApoptosisMSigDB62_ORdeath-GO_MULTICELLULAR_ORGANISM_AGING; mmc3.xlsx-Senescence_MSigDB62-GO_MULTICELLULAR_ORGANISM_AGING
Caption: Supplementary Table 4
Genes (31): IDE MSH2 MSH6 GHRHR CISD2 LRRK2 TFCP2L1 ERCC1 RAD54B SPEF2 BBC3 HELT PRDM2 ATM NR5A1 TP63 HYAL2 RAD54L POU1F1 TH NDUFS6 TP53 SLC1A2 ARK2C DDC EDN1 SERP1 WRN INPP5D SEC63 CTSV

Column: mmc4.xlsx-ApoptosisMSigDB62_ORdeath-GO_NECROPTOTIC_PROCESS
Caption: Supplementary Table 4
Genes (21): PYGL RIPK3 PGAM5 TICAM2 SIRT2 FAS LY96 RIPK1 TLR3 BIRC2 CD14 PPIF CYLD FADD TNF TLR4 DNM1L MLKL TICAM1 FASLG TRPM7

Column: mmc4.xlsx-ApoptosisMSigDB62_ORdeath-GO_NECROTIC_CELL_DEATH
Caption: Supplementary Table 4
Genes (28): TICAM2 BIRC2 TRAF2 TICAM1 CYLD MLKL PPIF MAP3K5 FASLG FAS PYGL DNM1L CD14 TMEM123 RIPK3 PGAM5 TLR3 CASP1 TNF TRPM7 TLR4 LY96 FADD SIRT2 BAX ALKBH7 IRF3 RIPK1

Column: mmc4.xlsx-ApoptosisMSigDB62_ORdeath-GO_NEGATIVE_REGULATION_OF_APOPTOTIC_SIGNALING_PATHWAY
Caption: Supplementary Table 4
Genes (200): URI1 PDX1 RPS6KB1 RAF1 CLU VNN1 BRCA1 CFLAR MAPK8IP1 TMBIM6 MAP2K5 CTNNA1 PAK5 IL19 YBX3 FASLG PLAUR SNAI2 SERPINE1 SRC ING2 CX3CL1 TXNDC12 TRAF2 BCL2L10 RFFL IGF1 ICAM1 GRINA FADD TNFSF10 CCAR2 CSF2 MAPK7 KDM1A FGB GCLM GATA1 BCL2L12 ZC3HC1 NDUFS3 NOL3 PIH1D1 RRN3 PTTG1IP TNFAIP3 CREB3L1 WNT4 HTT IL4 AR LMNA ITGAV GPX1 PRKN ZMYND11 SFRP2 ZNF385A IVNS1ABP RNF34 PTPN1 FIGNL1 FXN OPA1 CDKN2D SOD2 NME5 NLE1 UNC5B IL1A MNT NRP1 EYA1 STRADB TAF9B MAGEA3 MUC1 NFE2L2 MCL1 PRELID1 GCG HGF TRADD PINK1 RELA BCL2L2 PHIP CXCL12 HSPA1A FGA BDKRB2 IGBP1 LGALS3 AVP CTNNB1 GFRAL SIRT1 DDX3X SLC25A5 PPIF SNAI1 TGFBR1 FYN ARRB2 SLC35F6 WFS1 TERT TNF PF4 COL2A1 MEIS3 PSEN1 BMP5 HMOX1 PARL PGAP2 TRAP1 EPO NONO TRIM32 HSPH1 NR4A2 USP47 HSPB1 FGF10 TMBIM1 ARHGEF2 SYVN1 NOS3 GDNF FAS ACAA2 NME8 BAX PSMD10 HSPA1B THBS1 TNFRSF10A NDUFA13 TAF9 MPV17L ITGA6 BIRC6 IFI6 PSME3 VDAC2 NRG1 MRTFA ELL3 SIAH2 MMP9 HYOU1 TCF7L2 RRM2B CX3CR1 RIPK1 NOG NOC2L SCG2 TPT1 PCGF2 ACVR1 CREB3 RB1CC1 HERPUD1 PELI3 AKT1 CD74 GSTP1 TMEM161A NANOS3 DAPK1 LRRK2 ACKR3 IL1B FAIM2 BCL2L1 TNFRSF10B PEA15 FGG HIF1A PARK7 CD44 SCRT2 XBP1 CTTN INS IL7 GCLC YAP1 CTH SH3RF1 HMGB2 MIF HTRA2 BCL2 SELENOS BAG5 CASP8 TRIAP1

Column: mmc4.xlsx-ApoptosisMSigDB62_ORdeath-GO_NEGATIVE_REGULATION_OF_B_CELL_APOPTOTIC_PROCESS
Caption: Supplementary Table 4
Genes (12): BCL10 IRS2 HSH2D BCL6 ADA SLC39A10 CD74 MIF FOXP1 NOC2L IL2 AURKB

Column: mmc4.xlsx-ApoptosisMSigDB62_ORdeath-GO_NEGATIVE_REGULATION_OF_CARDIAC_MUSCLE_CELL_APOPTOTIC_PROCESS
Caption: Supplementary Table 4
Genes (13): NKX2-5 ILK PDPK1 SIRT5 MYOCD SFRP2 JAK2 RAPGEF3 NRG1 HAND2 HEY2 NOL3 SIRT4

Column: mmc4.xlsx-ApoptosisMSigDB62_ORdeath-GO_NEGATIVE_REGULATION_OF_CELL_DEATH
Caption: Supplementary Table 4
Genes (867): FGF21 CSF2 HSPA1A FYN CAPN3 BNIP2 VDAC2 FOXC2 FLT4 CCL5 PTK2 ZMYND11 PRDX3 INS ESR1 FOXC1 PCP4 CCN1 WNT1 MIEN1 SPRY2 TWIST1 CCL2 HCK AGAP2 PTGFR HPN PIH1D1 HTRA2 UCN APBB2 KRIT1 ARRB2 MAD2L1 CLEC5A API5 GPR37 RRM2B NPC1 SOX8 CITED1 BCL11B OXR1 VIL1 THBS1 F2R HAX1 CCN4 IL6 NACA UCP2 APOE NGFR PRAMEF25 MNAT1 PACRG ITSN1 CD44 FOXE3 BCL10 NFKBIA OSR1 BEX3 BIRC5 AMIGO2 IRAK1 PIP GAS6 PHIP BDNF LAMTOR5 PTPN1 MSX1 MTNR1B LMNA CD59 GREM1 BRCA1 CAT CSNK2A1 GABRB3 HSH2D PSMG2 FOXP1 CCR7 CREB1 ERBB4 NKX3-2 STRADB VPS4B PRAMEF2 MET FASLG CEBPB MAP4K4 HIGD1A SIAH2 PROKR1 CD34 ZFPM2 GCLC MRTFA PTH PAK2 PLK3 CABIN1 MSX2 MGMT ATG5 YBX3 MYDGF TP63 FN1 IRS2 LIMS2 PARL CAMK1D NIBAN2 NAIP RARG POU4F1 SOX4 SLC25A4 NKX2-6 HIF1A NOS1 AGR2 EPOR RRN3 PPARD UBA52 FZD3 GHRL PCGF2 SNAI1 BAG4 HYOU1 PTTG1IP SETX XRCC2 HTATIP2 WNT5A GSTP1 NEUROD1 HDAC7 MAPK8 TEX11 ALOX12 ARHGAP10 MNT PDCD1 SLC39A10 PRAMEF11 PRAME IL4 NR4A3 AR LEP CDKN2D EEF2K ARAF NR1H4 TXNDC5 HSPD1 LGALS3 CXCL12 NPAS2 RPS6KB1 HMGCR BLK RNF34 PDGFRB RIPK2 SCG2 SERPINB9 BIRC3 PRKAA2 NTRK1 DNAJA1 CTH FAIM2 KDM1A NR2E1 ASIC2 RORC HIPK2 CBX4 BMP5 MDM2 NOC2L HDAC2 DAB2 PRAMEF15 LRP1 PAX2 IFIT3 MYD88 PLAUR ARL6IP1 STAT5B CHST11 ID1 ZNF268 ICAM1 PRNP PRAMEF1 SLC25A5 TOX3 PSMC1 GPRASP3 CREB3 FFAR4 TBX1 STAMBP PKHD1 RASA1 PRAMEF7 HSPB1 HMGN5 CACNA1A LTF HSP90B1 TMEM161A MEIS3 NAA16 PPARA UBE2B CORO1A ATAD3A PRKDC AURKA NCKAP1L GCLM HDAC3 PROC RB1CC1 CCAR2 PRKAA1 DUS2 TXNDC12 NKX2-5 DDB1 IL1A IFI6 MIF COL2A1 SOD2 CERKL KANK2 CLN3 ZNF830 SPHK2 CRYAA PIM2 MRE11 CNTF NTF4 WNT11 PIN1 NPM1 PRKCI HCLS1 MAEA NOD2 ACVR1 ADAMTS20 PSEN2 KCNJ1 BNIP1 USP47 CRIPTO PRAMEF9 ANGPT1 MAP2K4 EPCAM ELL3 MICAL1 CIB1 PRKCQ NLE1 HMGB2 TP73 GSK3B HSPA1B TMBIM1 PAFAH2 BMP4 CFL1 CD40LG KLHL20 MALT1 ST6GAL1 SLC40A1 ERCC5 IL10 STAR NME5 LIG4 WNT7A RARA DNAJC3 SOX9 APIP MEF2C TNIP2 SRC SON MPO NUCLEOLIN WFS1 ING2 NAA35 MAGEA3 IDO1 SOD1 TAF9B SORL1 FAS HSPH1 FGG TLE1 TGFBR1 ACTC1 EP300 ITPKB UBB ADAR DPEP1 GLO1 KIFAP3 HEY2 CASP8 GRIN1 CLU MED1 TNFRSF10A MAP3K12 CLDN7 RARB CX3CL1 FGA WNT9A PPP1R15A WNT4 URI1 DHCR24 HMOX1 CRLF1 IVNS1ABP BIRC7 C5AR1 HERPUD1 SFRP2 SIRT2 ARNT2 PIDD1 AIPL1 PRAMEF10 FCER1G DNAJC5 TMBIM4 BARHL1 YAP1 MMP9 SRGAP2 PRAMEF22 NOTCH1 DLL1 NDUFS3 PDPK1 NTRK3 DOCK8 TFAP2B PLK2 POR FOXB1 TFAP2A BMP7 SEMA4D BCL2 OGG1 MAEL HTR2B TMF1 EIF2AK2 ZFAND6 KDR FABP1 PSMD10 NAA38 BTG2 GCG BARD1 CHD8 ADA VEGFB TRIAP1 SNAI2 ALKBH1 TAF9 CCL21 PSEN1 EDN1 NAT8 BIRC6 GPAM DDX3X CLN8 CFDP1 LILRB1 PAK5 RIPK1 CIAPIN1 COMP GNRH1 ITGB1 CDK5 CFLAR BCL3 ACAA2 BCL2L12 ITGA5 KIT TOPORS PIK3R1 PEA15 PRKN AAMDC PAX8 CCN6 TCF7 ISL1 SIN3A GDNF SOCS2 GLI2 ZC3HC1 SIX1 KRT18 CEACAM5 TIMP1 PROK2 PLCG2 SNCA LEF1 KLF4 FGF8 TMEM259 SOX10 DFFA CASP3 PRKD1 FLNA SERPINB2 CTSB TRADD NOG FIGNL1 PRAMEF5 PTRH2 PRAMEF6 PROP1 RAG1 PSME3 PAX7 AQP1 CHMP4A GPR37L1 RPS6 SGK1 NES DDAH2 GATA1 AVEN TSC22D3 TNFRSF10B RBCK1 BDKRB2 PIM1 SOX11 HRAS AATF TYRO3 NGF TNFAIP8 TEK NFKB1 VNN1 TNFSF18 GLI3 CHGA YWHAZ TMEM109 PDE3A PRELID1 SCRT2 ABL1 SET EGR3 NPY5R VHL FLT3LG PRKCD IL7 SYVN1 RAPGEF3 GPX1 PALB2 NEFL EGFR CX3CR1 IKBKB NUAK2 IL13 EPO HAND2 TAX1BP1 TNFRSF18 GATA3 PRKCZ TWIST2 CRYAB BCL2A1 NANOS3 ANXA4 NOTCH2 ATF5 WT1 NOS3 PTEN CD38 DNAJA3 TNFRSF6B SFRP1 AREL1 EDNRB LHX3 AIF1 ROCK1 BTBD10 CCL19 GRIK2 PYCR1 PLK1 ZNF304 SCX SH3RF1 SMO GOLPH3 HNF1B SIRT4 BAG6 ADCYAP1 TTPA MTOR ARF4 MAP2K5 SIX4 IMPACT HTT CHMP4B HSP90AB1 IL6ST TCF7L2 ASCL1 OPA1 DRAXIN MAPK8IP1 RETREG1 SERPINB13 NRG1 ITGAV PRAMEF12 IRF7 BNIP3 DAPK1 TXN TERT HSPA9 TRAF2 SEMA5A HIGD2A XIAP TRAP1 GDF5 CHMP2A TRAF6 CTNNB1 AVP NDNF RACK1 OGT THOC6 FNIP1 CAST JUN ADNP2 PSAP NTRK2 TRIM32 ANGPTL4 MECOM YWHAE MUC1 ASNS ADNP NR4A2 CTTN IGBP1 PRAMEF4 BCL2L2 KIF14 IL19 PDK4 BCL6 DUSP1 MDM4 KRAS BTC RPS6KA1 SMAD4 MAPK7 ZC3H12A DLX1 FXN STK40 MYO18A ALB BFAR PAX4 ITGA6 RGN MPV17L CDK1 TP53 PARP16 PPARGC1A BAD NONO UBE2V2 ITCH REL ILK TPT1 DNAJB6 RXFP2 RAF1 HGF FHL2 TBX3 SYCP2 TFAP2D TNFAIP3 MSH2 RPS27A IGF1 AMBRA1 LHX4 CSF3 HNRNPK GFRAL UBC PPIF RAMP2 BAG3 CCN2 RHBDD1 NCK1 CDKN1B CREB3L1 RFFL ARHGDIA PRAMEF19 AURKB HIPK3 POU3F3 CBL PF4 GABRB2 CTSH RPS6KA3 MPZ PIK3CA PELI3 RELA ADCYAP1R1 PGAP2 PRDX2 ARRB1 ATF4 NTSR1 FGF10 PDCD10 VEGFA CPEB4 PINK1 ADORA1 NDUFA13 NUP62 SYNGAP1 WNT16 ESR2 INSL3 SUPV3L1 ACKR3 PIK3CG TIGAR MTDH PDCD4 CTNNA1 IGF1R SQSTM1 BECN1 MERTK ERBB3 SPHK1 NRP1 FGF2 IL31RA ANXA1 ADAM8 NME2 CD74 MT3 PPT1 PIM3 AARS1 CD27 IL11 LAMP3 PSMC5 IER3 XBP1 AXL MCL1 SHH CAV1 BCL2L1 STAT3 ATOH1 PCID2 IL2RB SLC35F6 GATA6 SLC9A1 PRLR INSL6 MYOCD FGFR2 GABRA5 STXBP1 CNTFR CARD14 PDX1 MYC KITLG ANXA5 AKT2 HDAC1 CSF1R LIFR NLRC4 DHRS2 SNCB WNK3 ZNF385A ZPR1 AHI1 TNFSF10 NAA15 NOL3 LGMN NRBP2 NTF3 RPS3A HSPA5 FADD BAG1 CLCF1 GRK5 APOH PHB2 PRAMEF20 FOXO1 VSTM2L IL2 LRRK2 SERPINE1 SFN ARHGEF2 POU3F4 TNFRSF10D IHH AZU1 EN2 HMGA2 NME8 PTK2B IL1B GPI JAK2 PA2G4 SOCS3 SELENOS LTK JAK3 MECP2 UNC5B PM20D1 FAIM CITED2 CHL1 STIL MDK SIRT5 FGB PRAMEF8 TNFSF14 SMAD3 CCN5 NFE2L2 PRDX5 PRAMEF17 RAD18 SMAD6 PRKCH EYA1 TNF BNIP3L ANGPT4 SIRT1 FMN2 PARK7 ZNF16 SERPINF1 TMBIM6 SDIM1 KDM2B UNG PPP5C EDNRA SRSF6 VIP CRH CIDEA LRP6 BRAF CXCR3 PLAC8 FGF4 CDKN1A EN1 BAG5 GRINA BCL2L10 DCPS AKT1 DAD1 TGFB3 IKBKG BIRC2 SLC46A2 PRKCG PRKCA FCMR FKBP8 BAX

Column: mmc4.xlsx-ApoptosisMSigDB62_ORdeath-GO_NEGATIVE_REGULATION_OF_ENDOPLASMIC_RETICULUM_STRESS_INDUCED_INTRINSIC_APOPTOTIC_SIGNALING_PATHWAY
Caption: Supplementary Table 4
Genes (19): OPA1 PTPN1 XBP1 HERPUD1 TXNDC12 PRKN HYOU1 LRRK2 WFS1 PDX1 SELENOS HSPA1A MAGEA3 PARK7 TMBIM6 GRINA CREB3 CREB3L1 SYVN1

Column: mmc4.xlsx-ApoptosisMSigDB62_ORdeath-GO_NEGATIVE_REGULATION_OF_ENDOTHELIAL_CELL_APOPTOTIC_PROCESS
Caption: Supplementary Table 4
Genes (27): TEK KDR KRIT1 TNFAIP3 IL10 FGB GATA3 ICAM1 FGG MAPK7 GAS6 FGF21 IL4 IL11 NFE2L2 BRAF IL13 ANGPT1 FGA NDNF TNIP2 SEMA5A SCG2 ABL1 SERPINE1 RAMP2 ANGPTL4

Column: mmc4.xlsx-ApoptosisMSigDB62_ORdeath-GO_NEGATIVE_REGULATION_OF_EPITHELIAL_CELL_APOPTOTIC_PROCESS
Caption: Supplementary Table 4
Genes (35): ANGPTL4 CAST KDR PDX1 MTOR BRAF WFS1 ABL1 FGB SERPINE1 ICAM1 TNFAIP3 NDNF ANGPT1 RAMP2 IGF1 TEK FGA GAS6 TNIP2 SEMA5A IL10 MAPK7 IL11 SCG2 NEUROD1 KRIT1 TCF7L2 GATA3 NFE2L2 FGF21 SERPINB13 IL13 IL4 FGG

Column: mmc4.xlsx-ApoptosisMSigDB62_ORdeath-GO_NEGATIVE_REGULATION_OF_EXTRINSIC_APOPTOTIC_SIGNALING_PATHWAY
Caption: Supplementary Table 4
Genes (98): FASLG GFRAL TGFBR1 IL7 PHIP CX3CL1 FGF10 GPX1 UNC5B CTTN PARK7 ZC3HC1 FGA CX3CR1 SIAH2 SCRT2 CTNNA1 PEA15 HSPA1B BIRC6 GDNF IL4 SERPINE1 GCLM ARHGEF2 TMBIM1 SNAI2 PF4 ITGA6 CFLAR ITGAV DAPK1 NRP1 EYA1 FGB TCF7L2 HTT PSME3 CASP8 RFFL THBS1 TNFAIP3 AKT1 FYN FAS YAP1 HMOX1 TRAF2 TNF RPS6KB1 AR TRADD IGF1 BRCA1 SH3RF1 IL19 TNFSF10 FADD RELA HSPA1A ICAM1 TERT BMP5 ZMYND11 STRADB RNF34 SRC RAF1 PELI3 MCL1 LMNA RB1CC1 SCG2 CSF2 IFI6 BCL2L1 IL1B GSTP1 MAPK7 GATA1 HMGB2 IL1A SFRP2 NRG1 BCL2 RIPK1 PAK5 MAP2K5 FGG TNFRSF10A TNFRSF10B GCLC ACVR1 NOL3 NOS3 HGF COL2A1 LGALS3

Column: mmc4.xlsx-ApoptosisMSigDB62_ORdeath-GO_NEGATIVE_REGULATION_OF_EXTRINSIC_APOPTOTIC_SIGNALING_PATHWAY_VIA_DEATH_DOMAIN_RECEPTORS
Caption: Supplementary Table 4
Genes (34): ICAM1 BMP5 BRCA1 TRADD SERPINE1 DAPK1 CASP8 HMGB2 FGA CFLAR NOS3 PARK7 TRAF2 GPX1 RIPK1 FASLG PEA15 SFRP2 RAF1 HGF FAS RFFL FADD FGB TMBIM1 TNFRSF10A TNFSF10 SCRT2 HMOX1 RNF34 FGG TNFAIP3 TNFRSF10B ARHGEF2

Column: mmc4.xlsx-ApoptosisMSigDB62_ORdeath-GO_NEGATIVE_REGULATION_OF_INTRINSIC_APOPTOTIC_SIGNALING_PATHWAY
Caption: Supplementary Table 4
Genes (90): TMBIM6 LRRK2 PRKN BCL2L10 TAF9 HERPUD1 MAPK7 PLAUR MAGEA3 ARHGEF2 INS CDKN2D HSPB1 BCL2 BCL2L12 HTRA2 ACKR3 PTPN1 SRC CD74 OPA1 BCL2L1 BAG5 NOC2L SNAI2 SYVN1 AKT1 NONO CCAR2 NDUFS3 USP47 NME5 ING2 PINK1 TPT1 PTTG1IP IVNS1ABP NME8 VNN1 PARK7 EPO XBP1 PDX1 SOD2 SELENOS MIF CREB3L1 ELL3 PPIF TRIM32 RRM2B DDX3X VDAC2 HIF1A TAF9B TRIAP1 YBX3 TXNDC12 URI1 CD44 CLU PARL GRINA GCG SFRP2 HSPA1A ZNF385A RRN3 SIRT1 MMP9 WFS1 PGAP2 GPX1 HSPH1 SNAI1 CXCL12 MUC1 BCL2L2 TMEM161A MAPK8IP1 TRAP1 NDUFA13 HYOU1 BDKRB2 NFE2L2 FIGNL1 KDM1A NOL3 CREB3 MCL1

Column: mmc4.xlsx-ApoptosisMSigDB62_ORdeath-GO_NEGATIVE_REGULATION_OF_INTRINSIC_APOPTOTIC_SIGNALING_PATHWAY_BY_P53_CLASS_MEDIATOR
Caption: Supplementary Table 4
Genes (18): ELL3 TAF9 MIF CD74 SIRT1 ZNF385A TRIAP1 RRM2B RRN3 TAF9B PTTG1IP BCL2L12 CD44 KDM1A MUC1 ING2 BDKRB2 PRKN

Column: mmc4.xlsx-ApoptosisMSigDB62_ORdeath-GO_NEGATIVE_REGULATION_OF_INTRINSIC_APOPTOTIC_SIGNALING_PATHWAY_IN_RESPONSE_TO_DNA_DAMAGE
Caption: Supplementary Table 4
Genes (27): MUC1 PGAP2 TRIAP1 TAF9 CXCL12 ELL3 BCL2L1 BCL2L12 SIRT1 CD74 CD44 USP47 ING2 SNAI1 ZNF385A ACKR3 MIF TAF9B TPT1 CDKN2D CLU KDM1A SNAI2 SFRP2 CCAR2 TMEM161A TRIM32

Column: mmc4.xlsx-ApoptosisMSigDB62_ORdeath-GO_NEGATIVE_REGULATION_OF_LEUKOCYTE_APOPTOTIC_PROCESS
Caption: Supplementary Table 4
Genes (43): HSH2D PIP BMP4 HCLS1 RORC SLC39A10 KITLG CCL5 GAS6 NOD2 MIF ADA PRKCQ DOCK8 SLC46A2 SELENOS CD74 ST6GAL1 MERTK IDO1 CD27 FADD FOXP1 RAG1 LILRB1 IRF7 AXL HIF1A IRS2 ITPKB CCL21 BCL10 BCL6 IL2 AURKB CCR7 GPAM JAK3 FCER1G CXCL12 CCL19 TSC22D3 NOC2L

Column: mmc4.xlsx-ApoptosisMSigDB62_ORdeath-GO_NEGATIVE_REGULATION_OF_LYMPHOCYTE_APOPTOTIC_PROCESS
Caption: Supplementary Table 4
Genes (27): BCL10 SLC39A10 HSH2D NOC2L ADA FADD TSC22D3 AURKB PRKCQ CD27 MIF CD74 RAG1 DOCK8 IRS2 IL2 RORC HIF1A JAK3 PIP IDO1 FOXP1 BCL6 SLC46A2 BMP4 CCL5 GPAM

Column: mmc4.xlsx-ApoptosisMSigDB62_ORdeath-GO_NEGATIVE_REGULATION_OF_MUSCLE_CELL_APOPTOTIC_PROCESS
Caption: Supplementary Table 4
Genes (30): ALOX12 BAG3 JAK2 HMGCR RAPGEF3 NACA PDPK1 APOH CAV1 BMP7 NKX2-5 EDN1 ARRB2 HEY2 ZC3H12A ADCYAP1 LIFR SIRT4 ILK MYOCD SIRT5 NOL3 GSK3B NRG1 PTK2B SFRP2 IGF1 HMOX1 LRP6 HAND2

Column: mmc4.xlsx-ApoptosisMSigDB62_ORdeath-GO_NEGATIVE_REGULATION_OF_MYELOID_CELL_APOPTOTIC_PROCESS
Caption: Supplementary Table 4
Genes (14): MAEA CLEC5A EPO APOH KITLG CCL5 NOD2 ST6GAL1 IRF7 BCL2 SELENOS MIF ITPKB FCER1G

Column: mmc4.xlsx-ApoptosisMSigDB62_ORdeath-GO_NEGATIVE_REGULATION_OF_NECROTIC_CELL_DEATH
Caption: Supplementary Table 4
Genes (11): YBX3 FADD NOL3 SLC25A4 ARHGEF2 BIRC3 BIRC2 UCN CAV1 RBCK1 MT3

Column: mmc4.xlsx-ApoptosisMSigDB62_ORdeath-GO_NEGATIVE_REGULATION_OF_NEURON_APOPTOTIC_PROCESS
Caption: Supplementary Table 4
Genes (135): CACNA1A PPARGC1A NRP1 ZPR1 CCL2 TOX3 NTF4 UBE2V2 NR4A3 BRAF OXR1 PCP4 EPOR DNAJC5 PINK1 TFAP2D GABRA5 PTK2B PARK7 ADAM8 VSTM2L POU4F1 ALKBH1 PRKN SYNGAP1 HSP90AB1 GFRAL CRLF1 SET CNTF ISL1 GDNF ILK SIX1 CLCF1 WFS1 UNC5B CPEB4 TP73 SOD1 AARS1 JUN NTRK1 GRIK2 MEF2C BCL2 GABRB2 CORO1A LRP1 CITED1 NDNF PIN1 LGMN GRIN1 DRAXIN FGF8 APOE NR4A2 LIG4 NAIP ITSN1 NRBP2 MTNR1B FYN GCLM DLX1 RASA1 STXBP1 PPT1 NTRK2 HIPK2 SNCA SOD2 JAK2 KIF14 CEBPB ROCK1 KRAS CLN3 MAP3K12 TFAP2B HMOX1 PRDX2 GABRB3 CHL1 BDNF PRKCI HIF1A GPI AMBRA1 MSH2 C5AR1 EN2 PSEN1 SNCB HRAS AGAP2 NES KDM2B ANGPT1 GDF5 BTG2 BAX TYRO3 ERBB3 ADNP NONO MT3 BARHL1 HYOU1 GPRASP3 SIX4 FAIM2 TGFB3 RETREG1 MAP2K4 NGFR STAMBP PIK3CA F2R MDK FOXB1 PRKCG NEFL GCLC CNTFR EN1 BCL2L1 AXL XRCC2 NTF3 NGF MECP2 VEGFB STAR

Column: mmc4.xlsx-ApoptosisMSigDB62_ORdeath-GO_NEGATIVE_REGULATION_OF_OXIDATIVE_STRESS_INDUCED_INTRINSIC_APOPTOTIC_SIGNALING_PATHWAY
Caption: Supplementary Table 4
Genes (21): GPX1 PINK1 NME5 PRKN NOL3 HSPH1 HSPB1 HIF1A AKT1 SOD2 MAPK7 NFE2L2 TRAP1 SIRT1 VNN1 INS BAG5 NONO PARK7 NME8 HTRA2

Column: mmc4.xlsx-ApoptosisMSigDB62_ORdeath-GO_NEGATIVE_REGULATION_OF_RELEASE_OF_CYTOCHROME_C_FROM_MITOCHONDRIA
Caption: Supplementary Table 4
Genes (17): TRIAP1 AVP ARRB2 OPA1 NOL3 PRELID1 FXN IGF1 PPIF PSMD10 GPX1 PRKN BCL2L1 LMNA HGF PARL AKT1

Column: mmc4.xlsx-ApoptosisMSigDB62_ORdeath-GO_NEGATIVE_REGULATION_OF_STRIATED_MUSCLE_CELL_APOPTOTIC_PROCESS
Caption: Supplementary Table 4
Genes (17): BMP7 NACA BAG3 HMGCR HEY2 SFRP2 SIRT4 RAPGEF3 JAK2 MYOCD ILK PDPK1 NRG1 NKX2-5 HAND2 NOL3 SIRT5

Column: mmc4.xlsx-ApoptosisMSigDB62_ORdeath-GO_NEGATIVE_REGULATION_OF_T_CELL_APOPTOTIC_PROCESS
Caption: Supplementary Table 4
Genes (16): CD27 ADA RAG1 SLC46A2 JAK3 TSC22D3 CCL5 FADD PIP PRKCQ RORC BMP4 GPAM IDO1 DOCK8 HIF1A

Column: mmc4.xlsx-ApoptosisMSigDB62_ORdeath-GO_NEURON_APOPTOTIC_PROCESS
Caption: Supplementary Table 4
Genes (35): NAE1 APP BCL2L1 CDK5 MAX ERBB3 HDAC7 CASP3 ATM FAS BNIP3 GRIK2 SIAH1 POLB SDIM1 ATN1 BCL2 DIABLO NLRP1 BOK LIG4 AIFM1 RB1 FAM162A BAX POU4F3 TNFRSF21 TP63 APAF1 GAPDH BID SCN2A PIGT FADD PSEN1

Column: mmc4.xlsx-ApoptosisMSigDB62_ORdeath-GO_NEURON_DEATH
Caption: Supplementary Table 4
Genes (47): CCR2 PSEN1 SIAH1 GRIK2 PIGT SCN2A APP AIFM1 BNIP3 MAX FADD POLB TP63 KLK6 LIG4 ATM FAM162A BCL2L1 ERBB3 NLRP5 BAG5 BID GAPDH ENDOG MAGI1 DIABLO MEOX2 RB1 PLAU SDIM1 BOK DPYSL4 ATN1 CDK5 TNFRSF21 NLRP8 NLRP1 SLC9A1 POU4F3 BAX NAE1 APAF1 HDAC7 FAS BCL2 LRRK2 CASP3

Column: mmc4.xlsx-ApoptosisMSigDB62_ORdeath-GO_PEPTIDASE_ACTIVATOR_ACTIVITY_INVOLVED_IN_APOPTOTIC_PROCESS
Caption: Supplementary Table 4
Genes (21): PYCARD EBAG9 MAL CTSC BCL2L13 BEX3 APAF1 CASP8AP2 BAD CTSH CASP1 CDKN1B RPS27L CASP3 NOD1 CARD8 RACK1 NLRP1 MAPK9 NKX3-1 NLRP12

Column: mmc4.xlsx-ApoptosisMSigDB62_ORdeath-GO_POSITIVE_REGULATION_OF_APOPTOTIC_SIGNALING_PATHWAY
Caption: Supplementary Table 4
Genes (170): TNFRSF10B CTSC PTPN2 PAK2 BAK1 FAS MOAP1 PPP1R13B CIDEB COA8 CRADD PINK1 NKX3-1 INHBA PPP2R1A PIAS4 TFDP1 FADD ATF3 PTEN TNFRSF12A TRAF2 DAPK3 NFATC4 MLLT11 NCK2 TRADD NACC2 BID NOX1 BCAP31 BIK SRPX MCL1 CAV1 GSDME CTNNA1 DYNLL2 PDIA3 RET BCL10 PRKRA PML TP73 PPP1CA DNM1L FASLG TIMP3 TP53 FBH1 PRKCD RAD9A RIPK3 TFAP4 PRKN BCL2L14 CASP8 FBXW7 PLAGL2 PLAUR ZSWIM2 BNIP3 SFN RACK1 ZNF205 CTSH STK4 RIPK1 NHERF1 ATP5IF1 MAPK9 PEA15 MAGED1 MSX1 APAF1 S100A9 OSM DYNLL1 TP63 E2F1 PMAIP1 PARK7 LCK RPS3 THBS1 PLEKHF1 NCK1 TNFSF10 MAL MMP9 YWHAG ITM2C HRK PIDD1 CLU TP53INP1 PPIF CYLD BCL2L1 FAM162A GZMB PDCD5 MFF TGFBR1 S100A8 DAB2IP TGFB2 GPER1 SOD1 SIAH1 RBCK1 TPD52L1 BAX NF1 G0S2 IL20RA GSK3A SERINC3 TNFRSF10A PPP3CC WWOX UBB BMPR1B MAPK8 HTRA2 GSK3B AGTR2 TNFSF12 STK3 HYAL2 FIS1 NMT1 BCL2L11 JAK2 IL19 SFRP1 SMAD3 BCL2 BMF DDIT3 YWHAH SIVA1 BAD SFPQ IFNB1 SIRT1 CASP2 BBC3 YWHAZ LTBR GSN PPP2R1B BCLAF1 TRIM39 TRAF7 DEDD2 YWHAE ING5 TP53BP2 INCA1 INHBB YWHAQ PPP3R1 YWHAB AGT SKIL PLA2G6 LGALS9 PYCARD FAF1

Column: mmc4.xlsx-ApoptosisMSigDB62_ORdeath-GO_POSITIVE_REGULATION_OF_CELL_DEATH
Caption: Supplementary Table 4
Genes (603): CCN1 TOP2A CTSH CCL5 CTSC INCA1 MAPK8 CHEK2 SRC MSX2 RPS6 VAV2 TRAF6 SRPX HTRA2 DAB2IP ZNF346 PDCD4 ARHGEF2 EP300 KLRC4-KLRK1 GRIK2 TFAP2A FIS1 SLC11A2 PAK2 ALDH1A3 NOTCH1 TSPO DNAJA1 HMGCR PRKDC LPAR1 CDKN1A IFI27 PLA2G6 CAMK2A ECSCR S100A8 BCL2L14 HIP1 YWHAB PTGIS DLC1 TNFRSF10B AKR1C3 ROBO1 CDK5 THBS1 LEP SPDEF HRG FRZB FLCN PPP1CA ATG7 RARG DNAJA3 MTCH2 ATP5IF1 SOX7 RBCK1 MMP9 BCL2L10 ATF2 ZMAT3 FAS LTA TRAF7 ZC3H12A CASP2 JMY CDK4 IDO1 PIDD1 COL18A1 BAD INPP5D NOX1 NFATC4 TFDP1 AXIN2 PPP1R15A ENDOG HEBP2 SLIT2 TRAF2 CASP3 IL17A CTNNBL1 MUL1 IKBKB BNIP3L UBA52 ANXA1 RACK1 SQSTM1 STK4 CYCS LYN GSN CDKN1B MAPK9 CRADD PLEKHG2 BCLAF1 MYCN NEURL1 PLAUR SIRT2 CXCR3 TIAM2 LGALS16 CREB1 PRODH HSPE1 ITM2C ARHGAP4 RARB PLEKHF1 MAP2K7 RAPSN NET1 TRADD SHQ1 CD40 NR4A3 FAM162A IFT57 GSDME MCL1 NLRC4 ZNF622 PPID BAX SOD1 BCL10 ATF3 COA8 GZMA GADD45B MCF2L MAP2K6 TNFRSF8 PPARG CYSLTR2 TFPT NLRP3 NLRP12 ARHGEF3 F2R CDKN2A CASP1 NSMAF ARHGEF11 IRF5 BEX3 HDAC4 SLC9A1 LRRK2 KATNB1 IL12A KALRN ACER2 FAP BMPR1B ALDH1A2 SFRP4 AKT1 KLF11 RASSF2 TP73 DIABLO SYCE3 UNC5C PDCD1 CTNNA1 NOX4 TGFBR1 RASGRF2 BMP2 GRIN2A YWHAH BMP7 PSEN1 WNT5A PRELID1 GZMB BOK TIAM1 PINK1 NMT1 SOS2 CARD8 PCSK9 CSRNP3 CASP7 KLRK1 PIN1 F3 ADM NF1 PPP3CC DUSP1 MAL SKIL ARRB1 FGD1 NOD1 SCIN MAP3K20 YWHAG PRKCI DDX3X RPS6KA2 TGFB1 APBB2 ITGA6 LGALS14 S100A9 ITGB1 PLA2G4A ASCL1 MAP3K11 CTNNB1 RNPS1 SFRP2 RAPGEF2 CDC42 NCOA1 FGD3 TERF1 PYCARD GADD45A BMF PICALM LTK TNFSF12 BBC3 APC PTPN5 ARHGEF16 PPIF POU4F1 NGEF HP HOXA5 GAL SIVA1 DAPK1 ATF4 UTP11 PTEN ATM SERINC3 HIF1A STK17B PPP3R1 DNM1L WNT10B DNM2 TLE5 FGD2 BTG1 HSPD1 TIMP3 ARHGEF18 IP6K2 RET PTPA ZNF268 EGLN3 CASP8 TNFSF15 IFIT2 TP53BP2 PPP2R1B SIAH1 B4GALT1 BCL2L1 FASLG HDAC6 LATS2 AIFM1 LZTS2 MOAP1 MAGED1 ING4 INHBB PSENEN WNT3A CYLD LILRB1 FADD ARHGEF6 NACC2 MMP3 MFF ZNF205 ARHGEF4 P2RX1 ZC3H8 AIMP2 LDHA NOS1 KCNMA1 ING2 GRIN1 BNIP3 GADD45G NLRP2B REST PNMA2 HBA2 SFRP1 C1QBP PLAGL2 TRIM39 CLU PRKRA JUN ADAMTSL4 NLRP2 CDK19 VAV1 FOSL1 PNMA3 ZSWIM2 RIPK3 GPER1 CYP1B1 PTN PTRH2 PDIA3 ANKRD1 SORT1 TPD52L1 NEUROD1 ZBTB16 TRIO CCL3 NCSTN CIDEB PPP2R1A ARHGEF12 MSX1 GRIK5 LTBR ABL1 YWHAE DAPK3 CAMK1D IL6 RIPK1 HBB IL12B TP53 GSK3A EEF1E1 BARD1 PAWR HMGB1 TRIM13 CD248 WNT11 MAP3K9 MCF2 TGFB2 RIPK2 CCK MNDA FOXO3 MELK PNMA5 FOXO1 CCAR2 NFKBID HMGA2 ID3 ADRB2 CRYBA1 OSM OBSCN TNFRSF10A APOE RPS27A XDH ADCY10 DFFA TIGAR VCP SMAD3 AKAP13 ALOX12 TP53INP1 DUSP6 KCNK2 MAP3K10 LGALS13 MYBBP1A SFN BCL2 NQO1 MYC OSGIN1 HYAL2 DDX20 NGFR IL20RA CDC34 TGM2 SMPD1 SCRIB ARHGEF9 S100B ARHGEF17 IGFBP3 EIF2AK3 UCP2 TFAP4 PDX1 DNMT3A MEF2C ERCC3 SENP1 PARK7 PMAIP1 VDR KNG1 CLIP3 PDCD5 CAPN10 FOXL2 FBH1 ACIN1 GSK3B JAK2 SIRT1 ARL6IP5 PML BCAP31 TLR3 DDIT4 ESR2 ADIPOQ PTPRZ1 NTRK3 MT3 BCL6 NCK1 ELK1 STK17A ECT2 PTGS2 PHLDA1 DEDD2 SNCA NTRK1 SAV1 XBP1 RRAGA PSEN2 PIAS4 FBXW7 ANXA5 RPS3 APH1A COL4A3 HRK TP63 IFNG ARHGEF7 HBA1 UBD NGF IL1B PPARGC1A AIFM2 BAK1 TNF PPM1F DYNLL2 CD40LG PTPN2 BIK EIF2S1 NDUFA13 INHBA LCK BRMS1 RAD9A ITSN1 CAV1 PYDC1 FGD4 RBM5 NODAL SRPK2 PDCD6 PRKCD SIK1 BCL2L11 CTLA4 DCUN1D3 TGFB3 RGCC PAK3 MARK4 AGTR2 TIA1 LGALS9 ITGB3BP YWHAZ APBB1 AGER NCK2 TRPM2 CASP9 MTOR CRH PRMT2 RAC1 CAMK2D ING3 BMP4 LATS1 PLEKHG5 ACVR1C EIF2AK2 E2F1 IL19 PDCD2 HCAR2 UBB MAP3K5 CNR1 CCN2 EEF1A2 ANO6 TXNIP DHODH WT1 STK3 CASP8AP2 BCL2A1 PRKN FNIP1 ZNF746 APAF1 ANP32B IGF2R SAP18 SAP30BP SUDS3 RHOB AGT MTCH1 IL10 G0S2 PXT1 TFAP2B PHLDA3 VAV3 WWOX DYNLL1 BCL2L13 UBC ABR RPS27L UBE2M DDIT3 PPP1R13B NHERF1 PNMA1 BIN1 DAP APH1B P2RX7 TNFRSF12A TRIM35 NLRP1 ADAM8 NTSR1 MLLT11 ING5 YWHAQ DAXX PEA15 RXRA NUPR1 CDK5R1 IFNB1 ITGA1 FAF1 SFPQ NKX3-1 TNFSF10 CCR2 GPLD1 SOS1 SOX4 BID EPHA7

Column: mmc4.xlsx-ApoptosisMSigDB62_ORdeath-GO_POSITIVE_REGULATION_OF_CYSTEINE_TYPE_ENDOPEPTIDASE_ACTIVITY_INVOLVED_IN_APOPTOTIC_SIGNALING_PATHWAY
Caption: Supplementary Table 4
Genes (17): FAS TRAF2 FASLG BAX CASP8 TNFRSF10A LGALS9 JAK2 HTRA2 SMAD3 FADD TRADD TFAP4 RIPK1 TNFSF10 GSN TNFRSF10B

Column: mmc4.xlsx-ApoptosisMSigDB62_ORdeath-GO_POSITIVE_REGULATION_OF_ENDOTHELIAL_CELL_APOPTOTIC_PROCESS
Caption: Supplementary Table 4
Genes (15): XBP1 RGCC FASLG AKR1C3 ANO6 CD40 GPER1 THBS1 BMP4 PRKCI AGER ECSCR CD40LG COL18A1 CD248

Column: mmc4.xlsx-ApoptosisMSigDB62_ORdeath-GO_POSITIVE_REGULATION_OF_EPITHELIAL_CELL_APOPTOTIC_PROCESS
Caption: Supplementary Table 4
Genes (24): GPER1 COL18A1 SFRP4 EIF2S1 CAPN10 TIA1 GSN SORT1 CD40LG XBP1 ANO6 RGCC AGER CD248 PPARGC1A PIAS4 AKR1C3 PRKCI FASLG ECSCR THBS1 BMP4 CD40 IL6

Column: mmc4.xlsx-ApoptosisMSigDB62_ORdeath-GO_POSITIVE_REGULATION_OF_EXTRINSIC_APOPTOTIC_SIGNALING_PATHWAY
Caption: Supplementary Table 4
Genes (53): THBS1 RBCK1 PEA15 BMPR1B PPP1CA PMAIP1 PTEN PPP2R1A FAF1 STK4 DEDD2 HYAL2 RIPK1 G0S2 CYLD GPER1 PIDD1 MAL TRAF2 BCL10 TGFB2 ATF3 TNFRSF12A CAV1 DAPK3 RET PML PDIA3 CTNNA1 PAK2 STK3 LTBR TIMP3 INHBA SFRP1 AGTR2 PYCARD FAS TNFSF12 WWOX SKIL SRPX NF1 AGT HTRA2 BAX BID FADD ITM2C ZSWIM2 PPP2R1B BCL2L14 TNFSF10

Column: mmc4.xlsx-ApoptosisMSigDB62_ORdeath-GO_POSITIVE_REGULATION_OF_EXTRINSIC_APOPTOTIC_SIGNALING_PATHWAY_IN_ABSENCE_OF_LIGAND
Caption: Supplementary Table 4
Genes (14): PPP2R1A WWOX FAS PPP1CA RET HTRA2 PPP2R1B INHBA SRPX TGFB2 CTNNA1 DAPK3 NF1 BAX

Column: mmc4.xlsx-ApoptosisMSigDB62_ORdeath-GO_POSITIVE_REGULATION_OF_EXTRINSIC_APOPTOTIC_SIGNALING_PATHWAY_VIA_DEATH_DOMAIN_RECEPTORS
Caption: Supplementary Table 4
Genes (17): BMPR1B STK3 FADD FAF1 PIDD1 SFRP1 ATF3 NF1 THBS1 STK4 SKIL ZSWIM2 MAL PEA15 PMAIP1 PTEN TIMP3

Column: mmc4.xlsx-ApoptosisMSigDB62_ORdeath-GO_POSITIVE_REGULATION_OF_INTRINSIC_APOPTOTIC_SIGNALING_PATHWAY
Caption: Supplementary Table 4
Genes (51): PLEKHF1 MCL1 FIS1 RPS3 GSDME BCLAF1 SIRT1 BCL2 BBC3 NHERF1 PMAIP1 IL19 SFPQ CAV1 SKIL NCK1 NKX3-1 SOD1 DNM1L RIPK3 FBXW7 SIAH1 IL20RA FBH1 BAX PTPN2 BID DDIT3 NCK2 PRKRA PRKN BAD BCL2L11 S100A8 CLU BCAP31 S100A9 LCK NACC2 MSX1 SERINC3 TP53 BMF BCL2L1 PIAS4 PARK7 NOX1 PLAGL2 RAD9A RACK1 UBB

Column: mmc4.xlsx-ApoptosisMSigDB62_ORdeath-GO_POSITIVE_REGULATION_OF_LEUKOCYTE_APOPTOTIC_PROCESS
Caption: Supplementary Table 4
Genes (28): NFKBID WNT5A LGALS13 FAS TGFB2 RAPGEF2 BBC3 LGALS14 ANXA1 HCAR2 LGALS9 CCL5 ADAM8 BAX ZC3H8 LYN IDO1 SIRT1 PRELID1 FNIP1 NR4A3 CDKN2A MEF2C LGALS16 PDCD1 TP53 IL10 P2RX7

Column: mmc4.xlsx-ApoptosisMSigDB62_ORdeath-GO_POSITIVE_REGULATION_OF_LYMPHOCYTE_APOPTOTIC_PROCESS
Caption: Supplementary Table 4
Genes (20): FNIP1 WNT5A IDO1 NFKBID LGALS13 CCL5 PRELID1 LGALS14 LGALS16 FAS TP53 BBC3 LGALS9 BAX ADAM8 ZC3H8 TGFB2 IL10 P2RX7 PDCD1

Column: mmc4.xlsx-ApoptosisMSigDB62_ORdeath-GO_POSITIVE_REGULATION_OF_MITOCHONDRIAL_OUTER_MEMBRANE_PERMEABILIZATION_INVOLVED_IN_APOPTOTIC_SIGNALING_PATHWAY
Caption: Supplementary Table 4
Genes (36): BAX GZMB CASP8 TP63 YWHAZ GSK3A PPP3CC BCL2 DYNLL1 SIVA1 PPP1R13B BAD BCL2L11 BID GSK3B BMF MAPK8 TFDP1 E2F1 BBC3 PPP3R1 ATP5IF1 ZNF205 TP53 YWHAQ NMT1 BAK1 YWHAG YWHAE SFN YWHAH DYNLL2 TP73 PMAIP1 TP53BP2 YWHAB

Column: mmc4.xlsx-ApoptosisMSigDB62_ORdeath-GO_POSITIVE_REGULATION_OF_MUSCLE_CELL_APOPTOTIC_PROCESS
Caption: Supplementary Table 4
Genes (13): TIGAR CAMK2A IL12A IL12B COA8 CAMK2D PDCD4 LTK HMGCR ARRB1 IFNG CDKN2A BNIP3

Column: mmc4.xlsx-ApoptosisMSigDB62_ORdeath-GO_POSITIVE_REGULATION_OF_NEURON_APOPTOTIC_PROCESS
Caption: Supplementary Table 4
Genes (47): CDC34 DDIT3 ATF2 ATM CASP9 MAP3K11 FOXO3 BCL2L11 HDAC4 RAPSN TP53 GSK3B NF1 CASP2 MCL1 SRPK2 GRIK2 CASP3 EPHA7 ATF4 PIN1 PAK3 CTNNB1 CDC42 FASLG JUN PMAIP1 AGER CDK5 PAWR CCL3 NQO1 CDK5R1 TFAP2B MAP2K7 BAX ITGA1 TFAP2A ASCL1 GRIK5 PRKN AIFM1 PCSK9 FBXW7 UBE2M BBC3 TGFB2

Column: mmc4.xlsx-ApoptosisMSigDB62_ORdeath-GO_POSITIVE_REGULATION_OF_RELEASE_OF_CYTOCHROME_C_FROM_MITOCHONDRIA
Caption: Supplementary Table 4
Genes (28): BBC3 HRK BIK MOAP1 MLLT11 PPIF BAD BCL2L11 DNM1L BMF PINK1 FAM162A PLA2G6 PLAUR PMAIP1 CIDEB TNFSF10 GPER1 BAX BAK1 MMP9 MFF TP53 BID PYCARD COA8 BNIP3 PDCD5

Column: mmc4.xlsx-ApoptosisMSigDB62_ORdeath-GO_POSITIVE_REGULATION_OF_T_CELL_APOPTOTIC_PROCESS
Caption: Supplementary Table 4
Genes (15): CCL5 LGALS16 WNT5A NFKBID LGALS14 BBC3 ADAM8 LGALS13 PDCD1 PRELID1 LGALS9 TGFB2 ZC3H8 IDO1 TP53

Column: mmc4.xlsx-ApoptosisMSigDB62_ORdeath-GO_REGULATION_OF_APOPTOTIC_SIGNALING_PATHWAY
Caption: Supplementary Table 4
Genes (362): DAB2IP NONO PDCD5 PPP1R13B CREB3 DYNLL2 PPP3CC BCL2L14 MEIS3 MAPK9 RRM2B FGFR1 RET DEDD2 CDKN2D RRN3 PHIP BCLAF1 TRAF2 PLAUR IGF1 SIRT1 CD74 CRADD GATA1 IL7 PEA15 NF1 ACVR1 BIK PLEKHF1 TRADD SLC35F6 ICAM1 IL20RA GCLC ITM2C FGF10 THBS1 LGALS3 PSME3 CTSH TNFRSF12A STRADB TPD52L1 FIS1 YWHAE HTT ING5 FEM1B MIF ZC3HC1 HYAL2 NLE1 CTH PPP1CA TRIM39 SFRP1 INS FIGNL1 BAK1 PTTG1IP JAK2 NFE2L2 EIF2AK3 SFPQ NME5 WWOX PARL HMGB2 NDUFS3 GCG HGF PIDD1 UNC5B GSK3A RIPK3 PSMD10 BID LTBR MSX1 PSEN1 SRC RAD9A ZNF385A CAV1 TMEM161A NACC2 PTPN2 UBB SFRP2 ZMYND11 YWHAH XBP1 EPO FAS APAF1 TMC8 SKIL PLAGL2 DBH ITGA6 SOD2 IL4 BNIP3 CX3CR1 ATP5IF1 SYVN1 DEPTOR ZNF205 LRRK2 SRPX FBXW7 PTPN1 AKT1 SOD1 DAPK1 FAF1 FAM162A FGB CIDEB YWHAG FYN SFN HNRNPK BCL2 GPER1 SNAI1 ANKRD2 TP73 SIAH1 ZSWIM2 TRAF7 RNF34 TCF7L2 TRIM32 BAX YAP1 PF4 RIPK1 GSTP1 CLU MUL1 ELL3 LCK TP53BP2 TIMP3 BMP5 IFNB1 HERPUD1 VNN1 PIH1D1 BCL10 RB1CC1 PMAIP1 NANOS3 MUC1 IGBP1 TNFSF12 NHERF1 SMAD3 ACSL5 MAGEA3 HIF1A TNFRSF10A FGA PINK1 MLLT11 OPA1 PARK7 PELI3 MAPK8 PRKCD MOAP1 TXNDC12 MAPK8IP1 SNAI2 INHBB RELA ACKR3 RAF1 WFS1 MAPK7 GPX1 TERT TP53 SP100 SLC25A5 TAF9B NKX3-1 CX3CL1 RFFL NDUFA13 TFAP4 TRIAP1 MADD PPP2R1B GCLM TRAF1 GSK3B RPS6KB1 NRP1 EYA1 TP53INP1 SERPINE1 NFATC4 GSDME FBH1 RPS3 TGFB2 DYNLL1 LMNA PAK2 PPP2R1A PPP3R1 HSPA1B TFDP1 UBQLN1 INCA1 TGFBR1 PYCARD ERP29 ARHGEF2 NOX1 AR BCL2L12 FADD MFF ARRB2 TNF SCRT2 AGT RBCK1 PML CTTN IL19 YWHAZ RACK1 STK3 YBX3 MRTFA NOC2L NOL3 HRK PAK5 TNFSF10 PCGF2 BBC3 TNFRSF10B DNM1L S100A9 BMPR1B MNT CTNNA1 E2F1 BMF BCL2L10 DDX3X CYLD YWHAQ PRKN BCAP31 PLA2G6 NOG CFLAR ITGAV LGALS9 GRINA GDNF PGAP2 AVP BAD NR4A2 STK4 COL2A1 FAIM2 HTRA2 ATF3 SIAH2 URI1 FASLG PTEN P4HB FGG TNFAIP3 WNT4 TAF9 PDX1 G0S2 COA8 DAPK2 NCK2 HSPA1A SIVA1 NRG1 USP47 GSN IL1B ACAA2 TMBIM6 BCL2L2 IVNS1ABP DAPK3 CSF2 MMP9 SCG2 MAP2K5 CTSC BRCA1 ING2 NME8 SH3RF1 NMT1 IFI6 PIAS4 FXN PRKRA VDAC2 BIRC6 MCL1 BDKRB2 GZMB BAG5 BCL2L1 BCL2L11 MPV17L CREB3L1 HSPH1 CCAR2 MAGED1 PRELID1 NOS3 HSPB1 PDIA2 TMEM102 PPIF CASP2 SELENOS DDIT3 INHBA HYOU1 GFRAL AGTR2 MAL TMBIM1 SERINC3 OSM NCK1 CXCL12 PDIA3 CD44 CTNNB1 TP63 CASP8 TRAP1 TPT1 HMOX1 STX4 IL1A YWHAB KDM1A S100A8

Column: mmc4.xlsx-ApoptosisMSigDB62_ORdeath-GO_REGULATION_OF_B_CELL_APOPTOTIC_PROCESS
Caption: Supplementary Table 4
Genes (18): FOXP1 HSH2D FNIP1 ADA NOC2L LYN BTK IRS2 AURKB BCL10 SLC39A10 IL10 BAX MIF BCL6 PTEN CD74 IL2
